Paper: PMC4243705
Gene lists read by software from the paper's tables and supplementary files (Rummagene). Names were converted to human gene symbols, whatever the organism studied; row order is not kept.

Column: v1.xml-Table_2-Gene
Genes (6): APC TP53 PIK3CA KRAS DCC CTNNB1
